Paper: PMC11977058
Source: Rummagene, which extracts columns of genes from supplementary tables. Genes are given as human symbols even where the study used another organism, and not in the table's order.

Column: 18_2025_5649_MOESM1_ESM.docx-0-Target_protein
Genes (11): CD163 CD274 CD4 CD40 CD86 CD8A FAS HAVCR2 LAG3 MRC1 SELL

Column: 18_2025_5649_MOESM1_ESM.docx-1-Gene
Genes (9): CD274 CD86 IL10 SDC1 SDC2 SDC3 SDC4 TNF VEGFA
